Paper: PMC12273470
Gene lists read by software from the paper's tables and supplementary files (Rummagene). Names were converted to human gene symbols, whatever the organism studied; row order is not kept.

Column: 12864_2025_Article_11848.nxml-Table_3-Gene; 12864_2025_11848_MOESM6_ESM.xls-Venn_J_-_DEGs-Gene_Symbol
Genes (25): ACTC1, AGPS, ASNS, CD59, DLD, DNAJC3, DPM1, GALNT1, HACD2, INTS6, MCOLN2, NID2, NUP37, PHGDH, PLAC8, RAB2A, RAET1G, RLF, SLC35G1, SLC38A9, SPIC, SRI, TMEM165, UBE2B, UNC50

Column: 12864_2025_11848_MOESM4_ESM.xls-Venn_B_-_DEGs-Gene_Symbol
Genes (128): ABCB1, ACAT2, ACTC1, AGPS, AHSA1, AKTIP, ANAPC11, ANXA1, ASNS, ATP6AP2, BEX2, BLOC1S2, BRIX1, C1GALT1, CCNE2, CD47, CD59, CENPI, CFAP20, CLN3, COPS4, COX5B, CSE1L, CYP51A1, DEGS1, DHCR24, DHCR7, DLD, DNAJC3, DPM1, DPPA4, ELOB, ELOC, FADS1, FASTKD5, FDPS, FERMT2, FRS2, GALNT1, GNG5, GPN3, HACD2, HAVCR1, HMGCR, HMGCS1, HSD17B11, HSD3B1, IKZF5, INTS13, INTS6, IPO7, LRRC55, LYRM7, MAT2B, MCOLN2, MSMO1, NCAPG, NDUFAF4, NEK7, NFU1, NID2, NKRF, NUP37, NUSAP1, P2RY2, PAGE4, PBK, PHGDH, PIGP, PLAC8, POLR2I, PPA1, PSAT1, PSMG1, PSPH, PTDSS2, PTPRJ, PTPRK, PTTG1, RAB2A, RAET1G, RLF, RNASEH2B, RNF13, RNF130, RNF139, S100A16, S100A2, SC5D, SCD, SERINC1, SERINC3, SF3B6, SGPP1, SHOC2, SKA2, SLAIN2, SLC1A4, SLC35G1, SLC38A11, SLC38A2, SLC38A9, SLC7A5, SOD1, SPIC, SPPL3, SQLE, SRI, SRSF3, STIL, SYNGR1, TAF13, TARS1, TEX261, TMEM147, TMEM165, TMEM59, TOPBP1, TPT1, TRAPPC2, TTC9C, UBE2B, UNC50, WASHC3, WDR20, WSB1, XPO7, YIPF6

Column: 12864_2025_11848_MOESM5_ESM.xls-Venn_G_E_-_DEGs-Gene_Symbol
Genes (96): ACAT2, AHSA1, AKTIP, ANAPC11, ANXA1, ATP6AP2, BEX2, BLOC1S2, BRIX1, C1GALT1, CCNE2, CD47, CENPI, CFAP20, CLN3, COPS4, COX5B, CSE1L, DEGS1, DHCR24, DHCR7, DPPA4, ELOB, ELOC, FADS1, FASTKD5, FDPS, FERMT2, FRS2, GNG5, GPN3, HMGCR, HMGCS1, HSD17B11, HSD3B1, IKZF5, INTS13, IPO7, LRRC55, LYRM7, MAT2B, NCAPG, NDUFAF4, NEK7, NFU1, NKRF, NUSAP1, P2RY2, PBK, PIGP, POLR2I, PPA1, PSAT1, PSMG1, PSPH, PTDSS2, PTPRJ, PTPRK, PTTG1, RNASEH2B, RNF13, RNF130, RNF139, S100A16, S100A2, SC5D, SCD, SERINC1, SERINC3, SF3B6, SGPP1, SHOC2, SKA2, SLAIN2, SLC1A4, SLC38A11, SLC38A2, SLC7A5, SOD1, SPPL3, SRSF3, STIL, SYNGR1, TAF13, TARS1, TEX261, TMEM147, TMEM59, TOPBP1, TPT1, TRAPPC2, TTC9C, WASHC3, WDR20, XPO7, YIPF6

Column: 12864_2025_11848_MOESM7_ESM.xls-Venn_C_-_DEGs-Gene_Symbol
Genes (108): ABCB1, ACSL4, ACTC1, ACTG2, AGPS, ANXA5, AP1AR, ASNS, ATP1B3, AZIN1, CACYBP, CD59, CEP83, CHORDC1, CMC2, CNIH4, COPS9, CORO2A, CYP51A1, DDX42, DLD, DNAJB14, DNAJC3, DPM1, DYNLT1, DYNLT2B, EAPP, FAM162A, FAM234B, FIP1L1, FOXI3, GALNT1, GBP4, GRINA, GRSF1, H3C11, H3C12, H3C8, HACD2, HAVCR1, HIGD1A, INTS6, IPMK, KRTCAP2, LGALS1, LMO1, LRRC1, MACC1, MAPK1IP1L, MCOLN2, MIX23, MOSPD1, MSMO1, NDUFB3, NDUFS4, NID2, NUP37, PAGE4, PAIP2B, PDCD2L, PEBP1, PFDN2, PHGDH, PIN4, PLAC8, PLXDC2, POLR2L, PPDPF, RAB2A, RABGAP1, RAET1G, REXO2, RLF, RRAD, RRM2, SAT1, SF3A3, SLC35G1, SLC38A9, SLC7A4, SMC2, SMC3, SNRPG, SPCS1, SPIC, SQLE, SRI, SRSF1, SRSF11, SRSF5, SSB, SUGT1, TARDBP, TBCA, TECR, TGIF1, TMEM126A, TMEM165, TMEM33, TMEM97, UBE2B, UBL7, UCHL3, UGT1A1, UGT1A6, UNC50, WSB1, ZNF800

Column: 12864_2025_11848_MOESM8_ESM.xls-Venn_A_-_DEGs-Unnamed_0
Genes (963): AAGAB, AASS, ABCC2, ABCD3, ACO1, ACTC1, ACTN1, ACTN4, ACTR2, ADAM10, ADK, ADNP2, ADRB2, ADSL, AFF1, AGFG1, AGPAT4, AGPAT5, AGPS, AGTRAP, AHSA1, AK3, AKAP7, AKIRIN2, ALAD, ALAS1, ALG5, ALG6, ALKBH5, AMD1, ANAPC11, ANGEL2, ANGPTL2, ANKFY1, ANLN, ANXA1, ANXA8L1, AP2S1, AP3M1, APPBP2, AQP3, ARF4, ARFGAP3, ARG2, ARHGAP18, ARHGAP5, ARIH1, ARL14EP, ARL15, ARL3, ARL5A, ARL8B, ARMC10, ARPC2, ARPC3, ARPC5L, ARRB1, ASAP1, ASCC1, ASL, ASNS, ATAD1, ATF1, ATF7IP, ATG3, ATP11B, ATP2A2, ATP2C1, ATP6AP1, ATP6AP2, ATP6V0B, ATP6V0D2, ATP6V1B2, ATP6V1C1, ATP6V1D, ATP6V1E1, ATXN2L, ATXN3, AZIN1, B3GNT2, B4GALT5, B4GALT6, B4GAT1, BAG1, BAG2, BAG6, BAIAP2L1, BARD1, BAX, BCAP31, BCAS3, BCL2L13, BCO2, BET1, BHLHA15, BLOC1S2, BLOC1S4, BMPR1A, BMS1, BRAP, BRIX1, BROX, BTAF1, BTRC, C1GALT1, C1QL1, CAB39, CAMLG, CAP1, CAPN2, CAPNS1, CAPZA2, CAT, CAVIN3, CBLL1, CCM2, CCNA2, CCNE2, CCNG1, CCNJ, CCNK, CCNT1, CCPG1, CCT4, CCT5, CCZ1, CD164, CD24, CD38, CD46, CD47, CD59, CDC123, CDC16, CDC25A, CDC40, CDC42, CDC42EP3, CDC42SE2, CDC50A, CDK1, CDK7, CEBPG, CEBPZ, CELF1, CENPA, CENPI, CENPU, CEP20, CEP57, CEPT1, CERS2, CERS5, CFL2, CHAMP1, CHEK1, CHIC2, CHMP4B, CHMP5, CIB1, CIB2, CIBAR1, CITED2, CKS1B, CKS2, CLCF1, CLCN5, CLDN8, CLN3, CLPTM1L, CLUH, CMTM4, CMTM6, CMTM8, CNBP, CNEP1R1, CNIH4, COMMD2, COMMD6, COP1, COPA, COPS2, COPS4, CORO1C, CPM, CRIPT, CRLF3, CRYZ, CSE1L, CSNK1A1, CSRP2, CTDSP2, CTNNB1, CTNS, CWC15, CYB5R3, CYCS, CYP17A1, CYP2S1, CYRIB, DAPK1, DARS1, DBT, DCK, DCLK3, DCTN3, DCTN6, DCUN1D5, DDIAS, DDX52, DDX6, DEGS1, DENND1A, DENND6A, DENR, DERL2, DESI2, DHRS11, DHRS7, DHX15, DHX36, DHX40, DIS3, DLC1, DLD, DLGAP5, DMXL1, DNAJB14, DNAJC10, DNAJC15, DNAJC19, DNAJC2, DNAJC3, DNMT3A, DPF2, DPM1, DPM2, DRAM2, DRC12, DRG2, DROSHA, DUSP1, DUSP11, EBAG9, ECHDC1, ECT2, EDRF1, EED, EFR3A, EGLN1, EGR3, EI24, EID1, EIF1, EIF1B, EIF2A, EIF2B2, EIF2S2, EIF3E, EIF3J, EIF3L, EIF4EBP2, EIF4G1, EIF5B, ELL2, ELOB, ELOC, EMC4, EMC7, ENAH, ENPEP, ENPP1, EPRS1, ERBB3, ERCC8, ESD, ESF1, ETHE1, ETNK1, ETV3, EXOSC8, F2RL1, FABP5, FAM114A2, FAM135A, FAM204A, FAM222B, FAM234A, FAM234B, FAM50A, FANCI, FANCM, FASN, FASTKD5, FBXO30, FBXO33, FBXO5, FCF1, FCGR2B, FEM1C, FERMT2, FIP1L1, FKBP3, FKBP8, FLVCR1, FLVCR2, FMNL2, FOXN2, FOXP4, FOXS1, FRS2, FUBP1, FUS, G2E3, GABARAPL1, GABARAPL2, GADD45A, GADD45B, GALNT1, GALNT3, GALT, GANAB, GAR1, GATA3, GATAD2B, GDE1, GEMIN2, GGPS1, GINM1, GKAP1, GLB1, GLI4, GLIPR1, GLO1, GLOD4, GLUD1, GMNN, GNG13, GNG2, GNG5, GNL3, GNMT, GNPTAB, GOLGA7, GOLT1B, GOSR1, GPI, GPN3, GRAMD2B, GRSF1, GSPT1, GSTP1, GSTT2, GTF2B, GTF2H1, GTF2H5, GTSF1, GUSB, H2AC21, H3-3B, HACD2, HACD3, HAUS1, HAUS6, HCCS, HDAC2, HELLS, HERPUD2, HIF1A, HIGD1A, HIGD2A, HMGN2, HMMR, HNRNPA0, HNRNPA2B1, HNRNPC, HNRNPL, HPRT1, HRK, HS3ST3B1, HSD17B11, HSD3B1, HSF2, IDH3A, IFNA16, IGFBP2, IKZF5, IL18, ILF2, ING2, INIP, INSIG2, INTS13, INTS6, IPMK, IPO7, JKAMP, JUP, KBTBD2, KCMF1, KDELR2, KDM2A, KHDRBS3, KIAA2013, KIF18A, KIF20A, KIF2C, KIT, KLF10, KLF3, KLF6, KLF7, KLHDC2, KLK15, KNTC1, KPNA6, KRT8, LAPTM4B, LARP4B, LARS1, LATS1, LEO1, LGALSL, LGR4, LIN28A, LIN7C, LLPH, LMTK2, LNPK, LPCAT3, LPCAT4, LRRC1, LRRCC1, LSG1, LSM12, LURAP1, LYRM7, MACC1, MAD2L1, MAD2L2, MAGOHB, MAL2, MAP2K4, MAPK1, MAPK1IP1L, MARF1, MAT2B, MBIP, MCMBP, MCOLN2, MEA1, MED1, MED16, MED27, MEPCE, MET, MFAP3, MFSD1, MGAT4A, MIS18A, MLEC, MMADHC, MMP1, MMP12, MMS19, MOB3B, MOB4, MOSPD1, MPHOSPH6, MPZL1, MTDH, MTF2, MTHFD1L, MTMR12, MTPN, MYBL2, MYL12A, MYO1C, NAA15, NAA40, NAA50, NAE1, NAXE, NCAPG, NCBP1, NCKAP1, NCOA1, NCSTN, NDFIP1, NDFIP2, NDUFA12, NDUFA8, NDUFAF4, NEDD4L, NEDD8, NEK7, NEMF, NEMP1, NFE2L2, NFIL3, NFKBIB, NFU1, NFYB, NFYC, NHERF1, NHP2, NID2, NIFK, NIPBL, NKRF, NOL10, NOL11, NPC1, NPC2, NPLOC4, NSMCE4A, NSUN2, NT5C2, NT5DC3, NUDC, NUDCD2, NUDT4, NUP153, NUP155, NUP160, NUP37, NUP58, NXT2, OGA, ONECUT2, OPTN, OR51S1, ORC3, ORC4, OSBPL3, OTUD5, OXA1L, PAIP2, PAIP2B, PALM3, PALS1, PANK3, PARD6B, PARL, PBK, PBRM1, PCBP2, PCDH1, PCNA, PDCD6, PDK1, PDPK1, PDS5A, PDS5B, PDZD8, PEDS1, PFDN4, PGAP1, PGRMC2, PHAX, PHB2, PHF12, PHGDH, PHLPP2, PI4K2A, PIAS1, PIGF, PIGM, PIK3CB, PLAA, PLAC8, PLK1, PLP2, PLRG1, PM20D1, PNP, PNRC1, POGZ, POLB, POLDIP2, POLR1E, POLR2A, POLR3K, POMP, PON2, POU5F1, PPA1, PPAT, PPIH, PPIL1, PPIP5K2, PPP1CC, PPP1R2, PPP1R3F, PPP1R8, PPP2CA, PPP2CB, PPP2R5A, PPTC7, PPWD1, PRELID1, PREP, PRIM1, PROKR2, PROS1, PROSER1, PRPF38A, PRPS1, PRPS2, PRR11, PRR23A, PSAP, PSMA1, PSMA6, PSMB2, PSMC5, PSMC6, PSMD1, PSMD11, PSMD12, PSMD4, PSME4, PSMG1, PSMG2, PSPH, PTBP1, PTCD3, PTDSS2, PTP4A1, PTPN12, PTPN4, PTPRJ, PTTG1, PWWP2A, PXMP2, PXMP4, R3HDM1, RAB11B, RAB18, RAB1A, RAB27A, RAB2A, RAB5C, RABGGTB, RAC1, RAD50, RAE1, RAET1G, RANBP2, RAPGEF2, RBBP4, RBBP8, RBM18, RBM7, RCC2, RCHY1, RCL1, REEP3, REXO2, RFC3, RHOQ, RHOT1, RLF, RMI1, RNASE1, RNASEH2B, RND3, RNF10, RNF13, RNF130, RNF139, RNF2, RNF38, RNF7, RNPS1, ROCK1, ROCK2, RPF2, RPN2, RPP30, RPRD2, RRAGA, RRM2, RSPRY1, RTN4, S100A16, S100A2, SACK1D, SAMD4A, SAMD8, SAMHD1, SASS6, SCAF11, SCNM1, SCO1, SCPEP1, SCYL2, SDCBP, SDE2, SDHB, SEC11A, SEC14L1, SEC14L3, SEC23B, SEC24A, SEC61A2, SEC63, SEH1L, SELENOI, SELENOP, SENP3, SERINC1, SERINC3, SERP1, SETBP1, SETD3, SF3A1, SFT2D1, SGK1, SGPP1, SGPP2, SH3BGRL, SH3BGRL2, SHOC2, SKA1, SKA2, SKA3, SKP1, SKP2, SLAIN2, SLC12A6, SLC16A6, SLC1A4, SLC25A33, SLC25A39, SLC25A40, SLC2A1, SLC30A1, SLC30A5, SLC30A7, SLC35A3, SLC35A4, SLC35B4, SLC35E1, SLC35G1, SLC38A2, SLC38A9, SLC39A6, SLC39A9, SLC41A2, SLC43A2, SLC44A2, SLC6A8, SLC71A1, SLC7A5, SLC7A6, SLC7A7, SLC7A8, SLCO4C1, SMAD4, SMAD7, SMG9, SMS, SMU1, SNAP23, SNAPC3, SNRPA1, SNU13, SNX3, SOAT1, SOD1, SPC25, SPCS1, SPCS2, SPDL1, SPIC, SPPL3, SPRYD7, SPTLC2, SRD5A3, SRI, SRM, SRRT, SRSF1, SRSF10, SRSF3, ST6GALNAC2, STEAP3, STIL, STIP1, STK24, STK3, STRADB, STRAP, STYX, SUGT1, SUMO2, SUSD2, SUZ12, SYCE1, SYF2, SYNGR1, SYPL1, TAB2, TAF10, TAF13, TAX1BP1, TBL1X, TC2N, TCF20, TEAD1, TENT2, TERF1, TERF2IP, TET1, TEX261, TEX30, TFDP2, TFE3, TFRC, TGIF1, THAP5, THOC6, TIAL1, TIGD2, TJP1, TM9SF2, TM9SF3, TMA16, TMBIM1, TMBIM4, TMED2, TMEM126A, TMEM126B, TMEM128, TMEM147, TMEM14C, TMEM161B, TMEM165, TMEM167B, TMEM174, TMEM179B, TMEM183A, TMEM219, TMEM33, TMEM37, TMEM59, TMEM63A, TMEM86A, TMEM92, TMEM9B, TMTC3, TNKS2, TNPO2, TOP2A, TOPBP1, TOR1AIP2, TOX4, TP53INP1, TPT1, TRAPPC1, TRIM24, TRIM33, TRMT10C, TRMT11, TRMT6, TRPC4AP, TSPAN15, TSPAN31, TTC19, TTC39C, TTC9C, TTLL12, TUBB2B, TXLNG, TXNDC16, TXNL1, TXNL4A, UBA1, UBA3, UBAP2, UBAP2L, UBE2B, UBE2F, UBE2G1, UBE2H, UBE2J2, UBE2K, UBE2N, UBE2Q1, UBE2R2, UBE2S, UBE4B, UBR4, UBTD2, UBXN2B, UCHL3, UCHL5, UFC1, UGP2, UGT1A1, UGT1A6, UMPS, UNC50, UQCR10, UQCRFS1, USP1, USP16, USP33, USP4, USP6NL, USP7, UTP11, UTP6, VKORC1L1, VMA22, VMP1, VPS29, VPS35, VTA1, WAC, WARS1, WASHC3, WASHC5, WBP11, WBP2, WDR18, WDR43, WDR45B, WDR47, WDR77, WRNIP1, WSB2, XPO6, XPO7, XPR1, XTBD1, YEATS4, YIF1A, YIPF3, YIPF5, YIPF6, YTHDF2, YTHDF3, ZBTB33, ZDHHC13, ZDHHC4, ZDHHC6, ZFP36L1, ZMYM1, ZNF106, ZNF277, ZNF518B, ZNF574, ZNF583, ZNF614, ZNF638, ZNF792, ZNF800, ZNF875, ZNHIT6, ZNRF1, ZWILCH

Column: 12864_2025_11848_MOESM9_ESM.xls-Venn_D_-_DEGs-Gene_Symbol
Genes (843): AAGAB, AASS, ABCC2, ABCD3, ACO1, ACTN1, ACTN4, ACTR2, ADAM10, ADK, ADNP2, ADRB2, ADSL, AFF1, AGFG1, AGPAT4, AGPAT5, AGTRAP, AK3, AKAP7, AKIRIN2, ALAD, ALAS1, ALG5, ALG6, ALKBH5, AMD1, ANGEL2, ANGPTL2, ANKFY1, ANLN, ANXA8L1, AP2S1, AP3M1, APPBP2, AQP3, ARF4, ARFGAP3, ARG2, ARHGAP18, ARHGAP5, ARIH1, ARL14EP, ARL15, ARL3, ARL5A, ARL8B, ARMC10, ARPC2, ARPC3, ARPC5L, ARRB1, ASAP1, ASCC1, ASL, ATAD1, ATF1, ATF7IP, ATG3, ATP11B, ATP2A2, ATP2C1, ATP6AP1, ATP6V0B, ATP6V0D2, ATP6V1B2, ATP6V1C1, ATP6V1D, ATP6V1E1, ATXN2L, ATXN3, B3GNT2, B4GALT5, B4GALT6, B4GAT1, BAG1, BAG2, BAG6, BAIAP2L1, BARD1, BAX, BCAP31, BCAS3, BCL2L13, BCO2, BET1, BHLHA15, BLOC1S4, BMPR1A, BMS1, BRAP, BROX, BTAF1, BTRC, C1QL1, CAB39, CAMLG, CAP1, CAPN2, CAPNS1, CAPZA2, CAT, CAVIN3, CBLL1, CCM2, CCNA2, CCNG1, CCNJ, CCNK, CCNT1, CCPG1, CCT4, CCT5, CCZ1, CD164, CD24, CD38, CD46, CDC123, CDC16, CDC25A, CDC40, CDC42, CDC42EP3, CDC42SE2, CDC50A, CDK1, CDK7, CEBPG, CEBPZ, CELF1, CENPA, CENPU, CEP20, CEP57, CEPT1, CERS2, CERS5, CFL2, CHAMP1, CHEK1, CHIC2, CHMP4B, CHMP5, CIB1, CIB2, CIBAR1, CITED2, CKS1B, CKS2, CLCF1, CLCN5, CLDN8, CLPTM1L, CLUH, CMTM4, CMTM6, CMTM8, CNBP, CNEP1R1, COMMD2, COMMD6, COP1, COPA, COPS2, CORO1C, CPM, CRIPT, CRLF3, CRYZ, CSNK1A1, CSRP2, CTDSP2, CTNNB1, CTNS, CWC15, CYB5R3, CYCS, CYP17A1, CYP2S1, CYRIB, DAPK1, DARS1, DBT, DCK, DCLK3, DCTN3, DCTN6, DCUN1D5, DDIAS, DDX52, DDX6, DENND1A, DENND6A, DENR, DERL2, DESI2, DHRS11, DHRS7, DHX15, DHX36, DHX40, DIS3, DLC1, DLGAP5, DMXL1, DNAJC10, DNAJC15, DNAJC19, DNAJC2, DNMT3A, DPF2, DPM2, DRAM2, DRC12, DRG2, DROSHA, DUSP1, DUSP11, EBAG9, ECHDC1, ECT2, EDRF1, EED, EFR3A, EGLN1, EGR3, EI24, EID1, EIF1, EIF1B, EIF2A, EIF2B2, EIF2S2, EIF3E, EIF3J, EIF3L, EIF4EBP2, EIF4G1, EIF5B, ELL2, EMC4, EMC7, ENAH, ENPEP, ENPP1, EPRS1, ERBB3, ERCC8, ESD, ESF1, ETHE1, ETNK1, ETV3, EXOSC8, F2RL1, FABP5, FAM114A2, FAM135A, FAM204A, FAM222B, FAM234A, FAM50A, FANCI, FANCM, FASN, FBXO30, FBXO33, FBXO5, FCF1, FCGR2B, FEM1C, FKBP3, FKBP8, FLVCR1, FLVCR2, FMNL2, FOXN2, FOXP4, FOXS1, FUBP1, FUS, G2E3, GABARAPL1, GABARAPL2, GADD45A, GADD45B, GALNT3, GALT, GANAB, GAR1, GATA3, GATAD2B, GDE1, GEMIN2, GGPS1, GINM1, GKAP1, GLB1, GLI4, GLIPR1, GLO1, GLOD4, GLUD1, GMNN, GNG13, GNG2, GNL3, GNMT, GNPTAB, GOLGA7, GOLT1B, GOSR1, GPI, GRAMD2B, GSPT1, GSTP1, GSTT2, GTF2B, GTF2H1, GTF2H5, GTSF1, GUSB, H2AC21, H3-3B, HACD3, HAUS1, HAUS6, HCCS, HDAC2, HELLS, HERPUD2, HIF1A, HIGD2A, HMGN2, HMMR, HNRNPA0, HNRNPA2B1, HNRNPC, HNRNPL, HPRT1, HRK, HS3ST3B1, HSF2, IDH3A, IFNA16, IGFBP2, IL18, ILF2, ING2, INIP, INSIG2, JKAMP, JUP, KBTBD2, KCMF1, KDELR2, KDM2A, KHDRBS3, KIAA2013, KIF18A, KIF20A, KIF2C, KIT, KLF10, KLF3, KLF6, KLF7, KLHDC2, KLK15, KNTC1, KPNA6, KRT8, LAPTM4B, LARP4B, LARS1, LATS1, LEO1, LGALSL, LGR4, LIN28A, LIN7C, LLPH, LMTK2, LNPK, LPCAT3, LPCAT4, LRRCC1, LSG1, LSM12, LURAP1, MAD2L1, MAD2L2, MAGOHB, MAL2, MAP2K4, MAPK1, MARF1, MBIP, MCMBP, MEA1, MED1, MED16, MED27, MEPCE, MET, MFAP3, MFSD1, MGAT4A, MIS18A, MLEC, MMADHC, MMP1, MMP12, MMS19, MOB3B, MOB4, MPHOSPH6, MPZL1, MTDH, MTF2, MTHFD1L, MTMR12, MTPN, MYBL2, MYL12A, MYO1C, NAA15, NAA40, NAA50, NAE1, NAXE, NCBP1, NCKAP1, NCOA1, NCSTN, NDFIP1, NDFIP2, NDUFA12, NDUFA8, NEDD4L, NEDD8, NEMF, NEMP1, NFE2L2, NFIL3, NFKBIB, NFYB, NFYC, NHERF1, NHP2, NIFK, NIPBL, NOL10, NOL11, NPC1, NPC2, NPLOC4, NSMCE4A, NSUN2, NT5C2, NT5DC3, NUDC, NUDCD2, NUDT4, NUP153, NUP155, NUP160, NUP58, NXT2, OGA, ONECUT2, OPTN, OR51S1, ORC3, ORC4, OSBPL3, OTUD5, OXA1L, PAIP2, PALM3, PALS1, PANK3, PARD6B, PARL, PBRM1, PCBP2, PCDH1, PCNA, PDCD6, PDK1, PDPK1, PDS5A, PDS5B, PDZD8, PEDS1, PFDN4, PGAP1, PGRMC2, PHAX, PHB2, PHF12, PHLPP2, PI4K2A, PIAS1, PIGF, PIGM, PIK3CB, PLAA, PLK1, PLP2, PLRG1, PM20D1, PNP, PNRC1, POGZ, POLB, POLDIP2, POLR1E, POLR2A, POLR3K, POMP, PON2, POU5F1, PPAT, PPIH, PPIL1, PPIP5K2, PPP1CC, PPP1R2, PPP1R3F, PPP1R8, PPP2CA, PPP2CB, PPP2R5A, PPTC7, PPWD1, PRELID1, PREP, PRIM1, PROKR2, PROS1, PROSER1, PRPF38A, PRPS1, PRPS2, PRR11, PRR23A, PSAP, PSMA1, PSMA6, PSMB2, PSMC5, PSMC6, PSMD1, PSMD11, PSMD12, PSMD4, PSME4, PSMG2, PTBP1, PTCD3, PTP4A1, PTPN12, PTPN4, PWWP2A, PXMP2, PXMP4, R3HDM1, RAB11B, RAB18, RAB1A, RAB27A, RAB5C, RABGGTB, RAC1, RAD50, RAE1, RANBP2, RAPGEF2, RBBP4, RBBP8, RBM18, RBM7, RCC2, RCHY1, RCL1, REEP3, RFC3, RHOQ, RHOT1, RMI1, RNASE1, RND3, RNF10, RNF2, RNF38, RNF7, RNPS1, ROCK1, ROCK2, RPF2, RPN2, RPP30, RPRD2, RRAGA, RSPRY1, RTN4, SACK1D, SAMD4A, SAMD8, SAMHD1, SASS6, SCAF11, SCNM1, SCO1, SCPEP1, SCYL2, SDCBP, SDE2, SDHB, SEC11A, SEC14L1, SEC14L3, SEC23B, SEC24A, SEC61A2, SEC63, SEH1L, SELENOI, SELENOP, SENP3, SERP1, SETBP1, SETD3, SF3A1, SFT2D1, SGK1, SGPP2, SH3BGRL, SH3BGRL2, SKA1, SKA3, SKP1, SKP2, SLC12A6, SLC16A6, SLC25A33, SLC25A39, SLC25A40, SLC2A1, SLC30A1, SLC30A5, SLC30A7, SLC35A3, SLC35A4, SLC35B4, SLC35E1, SLC39A6, SLC39A9, SLC41A2, SLC43A2, SLC44A2, SLC6A8, SLC71A1, SLC7A6, SLC7A7, SLC7A8, SLCO4C1, SMAD4, SMAD7, SMG9, SMS, SMU1, SNAP23, SNAPC3, SNRPA1, SNU13, SNX3, SOAT1, SPC25, SPCS2, SPDL1, SPRYD7, SPTLC2, SRD5A3, SRM, SRRT, SRSF10, ST6GALNAC2, STEAP3, STIP1, STK24, STK3, STRADB, STRAP, STYX, SUMO2, SUSD2, SUZ12, SYCE1, SYF2, SYPL1, TAB2, TAF10, TAX1BP1, TBL1X, TC2N, TCF20, TEAD1, TENT2, TERF1, TERF2IP, TET1, TEX30, TFDP2, TFE3, TFRC, THAP5, THOC6, TIAL1, TIGD2, TJP1, TM9SF2, TM9SF3, TMA16, TMBIM1, TMBIM4, TMED2, TMEM126B, TMEM128, TMEM14C, TMEM161B, TMEM167B, TMEM174, TMEM179B, TMEM183A, TMEM219, TMEM37, TMEM63A, TMEM86A, TMEM92, TMEM9B, TMTC3, TNKS2, TNPO2, TOP2A, TOR1AIP2, TOX4, TP53INP1, TRAPPC1, TRIM24, TRIM33, TRMT10C, TRMT11, TRMT6, TRPC4AP, TSPAN15, TSPAN31, TTC19, TTC39C, TTLL12, TUBB2B, TXLNG, TXNDC16, TXNL1, TXNL4A, UBA1, UBA3, UBAP2, UBAP2L, UBE2F, UBE2G1, UBE2H, UBE2J2, UBE2K, UBE2N, UBE2Q1, UBE2R2, UBE2S, UBE4B, UBR4, UBTD2, UBXN2B, UCHL5, UFC1, UGP2, UMPS, UQCR10, UQCRFS1, USP1, USP16, USP33, USP4, USP6NL, USP7, UTP11, UTP6, VKORC1L1, VMA22, VMP1, VPS29, VPS35, VTA1, WAC, WARS1, WASHC5, WBP11, WBP2, WDR18, WDR43, WDR45B, WDR47, WDR77, WRNIP1, WSB2, XPO6, XPR1, XTBD1, YEATS4, YIF1A, YIPF3, YIPF5, YTHDF2, YTHDF3, ZBTB33, ZDHHC13, ZDHHC4, ZDHHC6, ZFP36L1, ZMYM1, ZNF106, ZNF277, ZNF518B, ZNF574, ZNF583, ZNF614, ZNF638, ZNF792, ZNF875, ZNHIT6, ZNRF1, ZWILCH
